Gene lists read by software from the paper's tables and supplementary files (Rummagene). Names were converted to human gene symbols, whatever the organism studied; row order is not kept.

Genes (7): CCL11, CCL17, CD14, FABP1, FABP2, FABP5, IL18
Column: main.nxml--Abbreviation

Paper: PMC12719065
